Paper: PMC8903537
Source: Rummagene, which extracts columns of genes from supplementary tables. Genes are given as human symbols even where the study used another organism, and not in the table's order.

Column: 12014_2021_Article_9337.nxml--Gene
Caption: Through TMT-labelling approaches, a total of **2**  PLT proteins differentially expressed in uncomplicated P. vivax malaria patients with thrombocytopeniap- ValueaCXCL4MYL6MYL12BCAVIN2CAP1TPM1MYH9GAPDHWDR1ACTC1GPVFERMT3LDHARAP1BPLEKIGKV3D-11TUBB1HSPA8MSNPFN1NRGNSERPINA 1IGL1LCSERPINA3IGHG2SAA1
Genes (22): ACTC1, CAP1, CAVIN2, FERMT3, GAPDH, GP5, HSPA8, LDHA, MSN, MYH9, MYL12B, MYL6, NRGN, PF4, PFN1, PLEK, RAP1B, SAA1, SERPINA3, TPM1, TUBB1, WDR1
